Gene lists read by software from the paper's tables and supplementary files (Rummagene). Names were converted to human gene symbols, whatever the organism studied; row order is not kept.

Genes (47): ACTN2 APOBEC2 ATP2A2 CAMK2B CKM CRIP2 CSRP3 DNMT3B DPPA4 HSPB3 HSPB7 LAMA4 LIN28A MASP1 MB MYBPC3 MYH6 MYH7 MYL3 MYL4 MYL7 MYOM1 NANOG NKX2-5 NPPA NPPB PLN POU5F1 PPP1R12B PPP1R14C RRAD SLC8A1 SMPX SMYD1 SORBS2 SYNPO2L TBX5 TECRL TMOD1 TNFRSF8 TNNC1 TNNT2 TRIM55 TRIM63 UNC45B UTF1 ZFP42
Column: v1.xml-Table_2-Gene_symbol

Paper: PMC13552481
